Paper: PMC11089003 (part 3 of 10)
Source: Rummagene, which extracts columns of genes from supplementary tables. Genes are given as human symbols even where the study used another organism, and not in the table's order.

Column: 41593_2024_1600_MOESM3_ESM.xlsx-IRM-gene
Genes (894): SNX10 RSRP1 NCF1 RTCB PSME1 SPATA6 PSMB9 SARAF SRM TBC1D12 TXN SH3GLB1 DHX58 SLC29A3 HLA-C HLA-DMB PTGER4 SESN3 UBE2J1 BLNK GPR183 SRGN GNG7 STING1 NAP1L1 AHSA1 SUCNR1 MKNK1 MAGT1 GPR180 SLFN5 MAP4K4 UBA7 APBB1IP DTX3L SYK SPRY1 KLF2 COX7A2 UBE2A MEF2C PIH1D1 ABRACL TFEC RPL35A IDO1 RPL21 KCNJ2 HSPA8 RPS9 RNF13 GPR34 RPL22 C2 CAP1 CXCL1 EMP3 RNASE1 TIFA IQGAP1 FRMD4A FRMD4B MBP IFI27 LAG3 ADORA3 GATM LGALS1 S100A9 FGD2 UBAC1 CCL1 ATRX ST6GAL1 ANKRD22 MCOLN1 STAT2 SSB LDLRAD4 FGL2 OAS1 CD47 MXD4 NFKBIA CSGALNACT1 STX7 SIGLEC1 NCOA7 ACTR3 SPECC1 ERP29 PDCD4 ICAM1 TNF RPS7 APOE HAVCR2 ATRAID INKA1 TM6SF1 RPS18 VMP1 IL1A IFITM1 RPS27 HELZ2 WSB1 GPBP1 TREM2 ZCCHC2 LY6E MAGED2 TNFSF10 SP140L RPL6 IFITM2 MX2 ZC3HAV1 DMXL2 BIN2 HSP90AA1 GRB2 CAPZB SLC11A2 SFT2D2 MGST2 OTUD1 RPS25 ARL6IP5 ADAM28 RPL10 RUNX1 BAZ1A HEXA SORL1 MIF UBE2Z NME3 RPL18 SAMHD1 RHOB VIM GCC2 MRPL52 CD9 PARP10 PTPN2 MCTP1 APLP2 EIF2AK2 AXL ADGRE1 PSMA3 CUL1 LIMK2 SLAMF7 HPGDS SRSF5 IFIT3 RPS23 RPLP1 APOL1 EFHD2 LYN ARL8B C3AR1 A2M ABCG2 CXCL11 RPL29 NPL S100A13 SEC61G UBA52 EPB41L3 C1QC CX3CR1 SPINT2 BPTF CPED1 UBAC2 TPM3 TPM1 ATP5IF1 HSPH1 HSPA5 MAF MYC TBC1D22A RIGI B3GNT5 PCGF5 TLR4 PDIA6 TRIM14 OAS2 EIF3J CEBPD MTUS1 TRIM22 IL1B TGFBI QKI RNF213 IRF9 BCAP31 RCN1 PALD1 HESX1 CHCHD7 NDRG2 ALOX5AP AIG1 PIK3AP1 FABP5 SLC7A8 CCL8 USP15 TMEM119 RASSF4 SERPINB9 TMEM59 OLFML3 METTL9 MX1 HLA-B ENO1 CTTNBP2NL TRIM56 NME1 NAIP VSIG4 RPS27A PLSCR1 IRF2BP2 CD68 FFAR2 CD81 GSN TMED5 SLIRP NFKBIZ TMEM176A NINJ1 CHMP5 ARID4A ATOX1 RPS13 LTC4S DEGS1 PSIP1 RPL23A MT2A SYNGR1 DOCK4 DIP2A IFIT2 AP1B1 SLC9A9 GRINA ACSL4 GPCPD1 TLR3 BAG1 RAPGEF2 ATM SAMD9 RPL15 CAST ATP10A SLCO2B1 CD36 SLC8A1 IPCEF1 CD40 S100A11 APOC1 CTSH CD274 SASH1 TLR2 DRAM1 MYOF TNFAIP6 CHCHD10 ANKFY1 PIM1 IL4I1 RNF130 RRBP1 PDIA4 NPM1 CACNB4 KCNQ3 DPP7 REX1BD PRPF38B CKB IRF8 SERPINB1 GCA RPL26 RAN TNFSF13B H3-3A BLZF1 RAB3IL1 G0S2 KLF6 CALR NOP53 PPA1 TUBA1A ISG15 SOCS3 RPL10A RNASE6 FOLR2 NDFIP1 MEF2A PARP9 TRIM21 MGST3 SH3KBP1 PLAUR SAMD9L LILRB5 CRIM1 AOAH HLA-A LYRM4 SQOR ERCC1 SIGLEC10 CSF1R SDCBP SOD2 BATF GCH1 TNFAIP3 DENND11 MFSD2A KYNU PDCD5 TIMP1 ACER3 TMT1A YWHAH NACA CCT5 HSPE1 IFITM3 GPX1 CCDC88A POMP LYL1 NFKB1 ORMDL1 SMAP2 ADPRS P2RY12 TLN1 MYD88 CCDC85B COX17 STAT3 GPR84 DDX60 RAMP1 CYTH4 PARP14 RPL32 GMFG LNPEP WARS1 CORO1A MLEC RGS10 FSCN1 TMEM14C IFIT1 ZFP36 MT-ATP6 EIF2S2 SELPLG BRI3 RNF144B SRI ATF5 RAB13 RAB32 MCL1 SPP1 BTG1 DYNLT1 IER3 POLD4 RPL9 MT-ND4 LILRB1 DAPP1 GALNT1 DNAJC15 NAGK SNX18 WASF2 SNX29 IFI44 RSAD2 SDCCAG8 GNAS EEF1A1 FEZ2 STOM RPS3 TIMP2 CCL4 TLR5 SLC40A1 SF3B1 CPVL PLXDC2 LACTB TYMP SERPINA1 IGSF6 CD302 CIMAP1B HIVEP1 IL3RA HMGB1 NAMPT RBCK1 MT-CO1 NT5C3A HSP90AB1 CD53 CLIC4 ALDH2 HCK TUT4 EIF5A SCO2 RTP4 CALM2 IRAG2 ZSWIM6 ACSL1 PNRC1 APPL2 PHF11 SNRPG SALL1 ELMO1 XAF1 PMEPA1 OAS3 HLA-F NUP62 HSPD1 HOMER3 CARD16 IL6 CORO1B RPL13 TMEM176B PDE4B ZFTRAF1 HHEX FOS CKLF GOLGA4 TRIM69 ASAP1 LAPTM5 CHD7 CD14 MTDH LPAR5 PPP1R10 ABCC4 RTN4 ADRB2 CCND1 BTG2 TIAM1 GLRX TNRC6B ISG20 SCARB2 YBX3 FAU MIS18BP1 ARL5A C6orf62 MT-CO3 LILRB2 LMO2 GPNMB TP53INP1 UBE2L6 LAPTM4A OCIAD1 IFNGR1 ATP1B1 SLC39A10 RTN3 MAFB SNX6 BATF3 INPP5D BRCA2 CD33 PNISR BAZ2B CCL2 EVI2B HMGN1 RPL7A RPS28 OTULINL USP18 APPL1 JAK2 SP100 MMRN1 CD48 BIN1 TENT5A SPATS2L ARID5B KPNB1 UNC93B1 LIMS1 OASL RPL24 DUSP2 RAB8A SLC43A3 COMMD6 CXCR4 TRIM25 EIF5B NUDT3 RPL34 ARHGDIB EID1 RPS27L FKBP5 PHACTR1 CLIC1 GABARAPL2 HERPUD1 IFT74 EVI2A LYVE1 IL18 GBP1 LYST WDR74 IFI16 CASP1 GPR65 RND3 SHISA5 CHSY1 DEPTOR LGALS3BP HP1BP3 DUSP1 RPS15 ETV6 C1QB RIF1 XIAP IRF7 PSME2 CALHM6 PARP12 MPHOSPH8 ARLN PIM3 USP25 CD84 LGALS9 ITM2B TAL1 LYSMD2 P2RY6 PRMT1 SELL STMN1 TEX264 XRN1 GTF2I S100A8 TRAFD1 PLEK RGL1 PFDN5 RPL3 ASAH1 ZNFX1 GYPC PRELID1 ARHGDIA CTSC BOD1L1 MTHFD2 ADAR ELF1 FOSB HAMP LPIN2 PLXDC1 MANF IFIH1 NT5C FCHSD2 GSTM2 FPR1 BCL2A1 PNPT1 CEMIP2 DSE PSTPIP2 RABGAP1L TRIM5 ARHGAP24 SLC16A10 CNPY3 NBN PSMB8 CYSLTR1 RPL5 MT-ND5 SERPING1 RPL37 C12orf75 TNIP1 PLD3 BST2 IFIT5 NRIP1 RPL13A MAML3 RPL30 PML CYLD ARRB2 TNFSF15 SLC2A6 METRNL GMPR RIN2 CAMK2D HIF1A CDC73 COX4I1 IL15RA SEC61B ANKRD44 PPM1G TMEM106A USP53 OLR1 ALDH9A1 MYO1F FOXN3 TOR1B CSF3R EPSTI1 AIF1 CTSD GSDMD ELOVL5 SUB1 PYCARD PLAAT4 GAL3ST4 SERPINB6 MNDA CASP4 CCL3 PURA PMP22 MT-ND1 PLD4 TPT1 CEBPB JUN PSAP NMI RPS4Y1 P2RY13 GNPTAB NFKB2 TNFAIP2 BCL6 ST3GAL5 LDHA TCF4 IRF1 DHRS7 TXNIP IFI35 DDX17 CD163 SLC25A6 RPL11 LUZP1 FTH1 FBXO6 TLN2 CYFIP1 CEBPA CXCL16 DDX46 RPS14 PPM1K EIF4A1 RPS4X PCM1 ACY3 YPEL3 SPPL2A DNASE2 CMPK2 NECTIN2 GLIPR1 FMNL2 RELB JAK3 UQCRB ENTPD1 RPS11 NFE2L3 ALKBH7 GCNT2 RPL8 TNIP3 MAML1 OGFR NAA20 PPT1 TBXAS1 DNAJA1 MT-CYB EBI3 NCKAP5 CCL5 NIBAN1 HLA-DRB1 CALM1 PRKCA COXFA4L3 DRAP1 ZFHX3 ZFP36L1 SP110 B2M GNG5 EPB41L2 APOL2 TAPBP GSTP1 CGAS RPS3A DDX60L EIF4G1 CXCL10 ALCAM BLTP1 IL1RN FCGRT TREX1 DHRS9 MARCKS SMCHD1 CYBA TMEM123 LAMTOR4 FUT4 RPL18A TMSB10 RPL19 DDX21 SRGAP1 HTRA1 ADGRG1 RBM43 PDK4 CD44 TFRC HVCN1 NAPA CD99 PSMC4 ADGRE2 FCGR3A CCR1 APOL6 SPTLC2 SFMBT2 RPS6 C1GALT1 SDF2L1 CIRBP MSR1 SEC11A DNAJB11 RPS16 APOBEC3G RACK1 ATP13A1 ATP6V0B MT-CO2 HERC5 EPHB2 RPS15A VSIR SHFL HSP90B1 ITM2C IL6ST LIPA EIF3L ARGLU1 RPS24 POU2F2 MTURN CD164 HERC6 CHI3L2 ATP5MK EDN1 AHR GRAMD1A TECR SLC25A3 JAG1 LY86 CTTNBP2 MLKL ALAS1 NUCLEOLIN ARL6IP4 SYNCRIP PTAFR MERTK CCDC50 CNP AZI2 TAP1 RNASET2 MARCO SLC4A7 IFI6 RPS8 POLR2L EEF1D PSMA4 CH25H SVBP ZNF652 CCPG1 RAC1 GPX4 EHD1 RAB8B SUSD3 PDIA3 SCAMP2 UBL3 HLA-E KLHL24 CELF2 ZFP36L2 SSBP2 EIF3F CXCL8 SF1 NABP1 CSF2RA YPEL2 LAP3 STAT1 TNFAIP8 PILRA LPAR6 YWHAG IL13RA1 LUC7L3 IFI44L

Column: 41593_2024_1600_MOESM4_ESM.xlsx-original_lists-Mancuso2022; 41593_2024_1600_MOESM4_ESM.xlsx-overlap_human-Mancuso; 41593_2024_1600_MOESM4_ESM.xlsx-overlap_mouse-Mancuso
Genes (543): SEC61G NME1 BTG1 MFSD12 SERBP1 MCRIP2 IL1RN NFKB1 SRI PFDN5 RPL36AL PPP1R15A LILRA4 CYTH3 IL1B LDHB APOC2 OAZ1 ADK TIMP1 CALM1 BLVRB SLC1A3 SCPEP1 RPS7 EIF4EBP1 RPS20 RPL24 BTF3 CCL3L3 PTPRG MPDZ ARID5B CXCR4 ARHGDIA OST4 RPS11 B2M AP1S2 PLAU RHEB HLA-A YBX1 CD59 CD37 CTSD IER5L CD69 PLPP1 RBX1 RPL41 PHPT1 FAM107B PEBP1 RPS3A RPL38 RPS28 CHCHD10 CLIC1 KLF2 CD63 RPS3 NAMPT TMSB4X FOS YBX3 RPS4X TNFSF15 CYCS CPM RPL9 EEF1B2 ITGB2 EIF3K HSPB1 GGA1 BRI3 TMSB10 HSPE1 LRRC39 ACSL1 RGS1 NFKB2 AMDHD2 JUNB TLR2 CTSZ COX7B SNRPF COX8A TMEM144 RAN RPS18 POMP HPSE NAGK ISG15 RPS19 EIF3H CITED4 ID2 COX5A SNX3 FABP3 SNRPD2 RASGEF1B GADD45B RELB HLA-DRB1 MT2A C1orf54 SLAMF7 LGMN LPL UCP2 RPL13 PPA1 NEDD8 DBI FUOM PDCD5 EIF4A1 TREM2 RPL35A NFKBIA CD68 CD9 EDN1 JUN RPS27A CD74 BCL2A1 RPS15 GNAS GPX1 CCL4 IFI6 WIPF3 LAMTOR5 RPS10 SRGN EIF3E EEF1D TPT1 RPL27A RPLP0 STX4 CD58 IQGAP2 MS4A6A ANXA2 EIF1 APOC1 ATP6AP2 HBEGF RPL34 CXCL8 EEF1A1 BBLN FAM50A MTHFD2 RACK1 NDUFB1 RPS12 HLA-DMA FTL VMP1 CFL1 RPL8 KCNJ2 FARP1 DNASE2 TIGD4 AKR1B1 GPX4 GPR137B CFD RPS25 EMP3 ZFP36 CDKN1A RPL3 NEU1 CCRL2 HLA-DRB5 CCL4L2 GALNT1 AP2S1 GRN TXN RPS4Y1 RPS14 GRINA SEC11A NENF PTPN2 DUSP1 RPL13A ELOC RPL7 POLR2L PPP1R14B HLA-C RTTN CD151 SIRPA PDPN RPL4 FAM20C RPS27 ACTG1 SH3BGRL CTSB TXNRD1 MGST3 GLDN RAP2B S100A9 FMNL2 CTSL NSA2 RPL37 COMMD6 CHIT1 NAP1L1 RRAGD CD48 COPRS SYT17 AKIRIN2 GLA NCK2 RPLP1 PSME2 UGCG LILRA2 JUND RPL27 RPL22L1 PDGFA RPL35 SMDT1 UQCRB HLA-DQB1 RPS24 SGK1 MTHFS IL4I1 HIF1A RPL5 CYSTM1 RAMP1 RPL36 CEBPD SOCS6 S100A13 ATP6V1F ATG7 RPS16 DHRS9 PKM CHI3L2 DHRS7 COX4I1 HLA-B NACA ACTB G0S2 LILRB4 S100A8 RBM3 FAU RPL32 ABCC5 LYSET UQCRH NPL HSP90AB1 GLRX SNCA TOR3A IFI27 KLF6 RPL31 MIF PDXK RPL39 HSD17B14 TNFSF13B TIMP2 SLC31A2 GSDME COX7A2 PSMA7 FOSB RPS9 MZT2B PFN1 TSPO DYNLL1 TYMP RPS21 ICAM1 FXYD5 LAP3 C19orf53 GSTO1 LMO2 CD44 SLC25A3 RPS8 MS4A7 ATP5MC2 TOMM7 RPL23 RPL26 SLC15A3 CTSH VEGFB DYNLT1 LIMS1 HMOX1 NIBAN1 SCIN COX6B1 APOE S100A11 TPI1 RPL18A CSTB CD14 PRELID1 COXFA4L3 PTCRA CCL3L1 RHOC MT-ND4 FABP5 NPC2 EGR1 SEC61B ATP5MF NDUFA1 CCNI GAS7 RAB13 SNRPG CD83 ANXA5 PHB1 PADI2 HLA-DRA RPL37A CCL8 TXNDC17 CD36 RASGRP3 SOD2 CXCL16 RPL29 RPS6 SDCBP SH3BGRL3 CLTA GABARAPL1 LY96 EIF3F GUK1 MITF MAFB UBE2J1 HLA-DMB RPS15A UBA52 PLIN2 IER2 SQSTM1 RAB42 UBL5 AXL ELL2 BID POU2F2 VIM KCNJ5 EIF5A FCER1G RPL14 RPL23A SLC25A6 HSPA8 NEK6 HLA-DPB1 COX17 ZYX KCNMA1 RGS16 RPL12 NOP10 LDHA LGALS3 LGALS9 LITAF GCH1 CHI3L1 RHOQ NPM1 RPL10A IL1A OLR1 MCL1 HSPD1 VAT1 RPL21 LIPA SMS PTGER4 EEF2 COX6C CTSC PEPD KLHDC8B C3AR1 GAPDH PPDPF TMEM176B PLAAT3 TNFAIP3 SMCO4 SPP1 GAS6 BCL6 RAPGEF2 RPS13 ALDOA PLAUR ALKBH7 HM13 TMEM52B CH25H RPS29 CD163 GPNMB GK RPL6 RPL22 MSR1 ASAP1 UQCR11 PTMS PLEK IFI30 FNIP2 RPS2 ATP5MK SERF2 MYL6 MYO1E IQGAP1 TNFAIP2 RPL18 S100A1 GYPC ACER3 RPLP2 IFITM3 ARPC5 S100A4 NDUFS5 GNG5 RPL10 RTN4 HNRNPA1 FTH1 RPS23 MPP1 TBCA HSP90AA1 NUPR1 PRDX6 COX7C NDUFB2 FERMT3 CEBPA ROMO1 COXFA4 DDX21 FCGR1A ATP5MG ATP6V1B2 RPL15 MGLL PRDX1 ACAA2 ENO1 LGALS1 ATOX1 HINT1 RPS26 EBI3 RPL7A BLOC1S2 ALCAM COX6A1 TUBA1B PHACTR1 ATP6AP1 SLC25A5 RPL11 HEXB RPL19 ABCA1 TGFBR1 ITGAX ATP1B3 PPARG RPS5 CAPG RNASE1 ASAH1 PPIF ST13 CCL3 ATP5F1E GPR84 ALAS1 RPSA LAGE3 CXCL10 ATF5 ABRACL HLA-DPA1 TFRC CMYA5 ATP5MC3 RGCC SLC11A1 RPL30 RPL36A PLA2G7 PPIA RPL28 HIGD2A

Column: 41593_2024_1600_MOESM4_ESM.xlsx-original_lists-Hasselman2019; 41593_2024_1600_MOESM4_ESM.xlsx-overlap_human-Hasselmann
Genes (265): HBD S100A13 LGALS3 CD151 MICAL1 DBI CTSZ SLC1A3 FCGR1A CAPG SH3BGRL IL4I1 TTYH3 CD53 PAG1 TMSB4X LRRC39 BRI3 APOE MTHFR MICOS13 CD81 SCPEP1 GYPC HSD17B14 TWSG1 CCL3L1 SLC11A1 CALM1 PLXDC2 HLA-DPA1 EDN1 DNASE2 FABP5 SNX24 ALAS1 PPIF MGLL TMEM154 MS4A7 ZYX AKR1B1 CYSTM1 TREML1 ANXA5 VEGFB AP1S2 HVCN1 LGALS1 RPS28 CDKN1A JUN LSP1 RTTN CITED4 CCL4 PLA2G7 GADD45B PLAU APOC2 FXYD5 TREM2 WIPF3 HPCAL1 TIMP2 HSPB1 PPP1R15A SPP1 GSDME MCRIP2 CSTB SLC25A24 PLPP1 HEXB ACER3 NIBAN1 GABARAPL1 RGS16 ATG7 KLHDC8B KLF6 RPS8 SIRPA PECAM1 VAT1 GPNMB FTL PDE3B PTGER4 HLA-DPB1 RNF130 SGPP1 SLC37A2 RHOBTB2 EEF1A1 HLA-DQA2 CH25H RPL10 PRXL2C EIF1 PHYH HLA-DMA RPS18 MGST3 LGALS9 LDHA SDCCAG8 HERPUD1 DDIT3 ARID5B MSR1 SDCBP ATG16L2 NAP1L1 HLA-DRA SMS MINK1 LILRA4 AXL RHOC FOS CD180 RPL9 DUSP1 AMDHD2 CD9 IER2 CTSB CD68 RPL28 RAP2B MPP1 PDPN RPL32 RASSF3 NAB2 UBE2J1 MITF ACTG1 RPL7 LY96 C3AR1 ADK FABP3 C1orf54 ATP6V1F SLC43A3 ZFP36 PTPN6 TMEM52B OLR1 SGK1 ELL2 SLC15A3 RPL14 CHI3L1 FAM20C APOC1 PLAUR CD63 GUCY1A1 CD84 TGFBR1 RPL8 PPARG RPL11 RPL41 HLA-DQA1 ITGB2 MAFB PLEKHO2 YBX1 UAP1L1 SMIM29 HLA-DRB1 ZFP36L1 PRDX1 CXCR4 TUBA1B SHTN1 SRI CCNI CFD GNAS RPL31 CYTH3 SH3BGRL3 JUNB CMTM3 PPT1 S100A11 CABIN1 TMEM144 SMCO4 PLIN2 HLA-DRB5 GADD45G RENBP CD37 IPCEF1 NR3C1 SQSTM1 DHRS9 RPL35A SCIN NAGK CHCHD10 CD83 TYMP GSAP LIMS1 HDAC9 RAMP1 BTG1 CPM PLEKHF2 SOAT1 RPS2 NENF CXCL16 PADI2 MYO1E RPL39 ERGIC1 WARS1 HLA-DQB1 LPL RPL36 SLC44A2 PTMS COPRS RPS12 TGIF1 RPL34 RHEB ITGAX SOCS6 ID2 CTSD LITAF EVI2B KCNMA1 NPM1 LYSET PDGFA CTSL LIPA CD74 GK NPL RASGEF1B NPC2 RPL38 RPL26 RPL19 CCL2 HLA-B MTHFS FTH1 ASAH1 CCDC88C CEBPA CCL3 UGCG GGA1

Column: 41593_2024_1600_MOESM4_ESM.xlsx-original_lists-Gerrits2021; 41593_2024_1600_MOESM4_ESM.xlsx-overlap_human-Gerrits
Genes (277): MCTP1 FGGY MYO9B MSR1 TOM1 FLT1 LITAF GPD2 FGR EEPD1 MGAT1 TTYH3 ACOT11 DSCAM PDXK TGFBI MGLL CPNE8 PLIN2 STARD13 UGCG ALCAM NCF2 CGNL1 CD163 MYO1E SQSTM1 FGD6 HIF1A ASTN2 BASP1 ALOX15B IFNLR1 ST18 SAT1 BCL6 EYA2 ADK LPL SLC47A1 DTNA SLC11A1 NCK2 KLHL6 STK10 ASAH1 CDCP1 TBC1D2 CLIP4 PLAUR PLXND1 PPM1L SLC16A10 CYTH3 LGMN TNS1 FCHO2 BCAT1 KCNMA1 TFRC ELL2 ZNF804A SLC38A6 HIVEP1 CXCR4 MYO1D SLC18B1 ITSN1 MX2 RASGRP3 TMEM51 RASGEF1B SPATS2L ADAMTS17 SAMD4A GCLC FMNL2 MFSD1 FCGBP DIP2C LIMS1 NPL MITF RGCC SCIN RASSF3 MAFB MFHAS1 KIFC3 TANC2 CERT1 CADM1 CPM LRRK1 RNF144B P2RY8 FAM135B FMN1 SH3PXD2A RASA3 HM13 ADAM17 GK COLEC12 SIGLEC1 DGKH MAP4K3 NHSL1 BNC2 CYP19A1 MYO5A GGA1 NIBAN1 TEX2 ZNF438 AP2A2 EPHB1 DOCK1 CACNA1A TMEM117 PTPRM SPATA7 PTPRG ADGRD1 ZNF385D CYP27A1 SERPINE1 TPCN1 PPFIBP2 PDE8A MAMLD1 SGK1 TNFAIP2 PRR5L BICD1 OLR1 IFI44L PPM1H UBASH3B WIPF3 ANK2 ACTN1 LIPG PDPN MTSS1 DMXL2 ANXA2 PGBD5 SLC2A9 FRMD4B PRKCE UNC13B DGKI CHSY3 KCNJ5 VPS8 SLC7A5 GRAMD4 PDE4DIP RBM47 ARHGAP18 IQGAP1 EMILIN2 MBP FARP1 GNA12 ARHGEF10L MORC1 XYLT1 PPARG SH3BP5 PTK2B ARHGAP10 FAM20C CD44 HS3ST2 MELTF CLEC5A NEDD9 ACER3 SDCBP RTTN NRP2 FNIP2 DAPK1 LONRF3 GALNTL6 NOTCH2 SOCS6 DENND4C ANKH IPCEF1 ARID5B DPYD ABCA1 GALM GLDN SMAD3 KCNE1 SPP1 ZNF331 TRHDE SASH1 ADARB1 ATG7 LGALS3 ATP1B3 RGS16 FAM20A CCDC88A CYTH1 MYO10 SOAT1 HDAC9 PADI2 NAMPT PDE7B RAMP1 BCL2 RAB7B RNF13 TRIM14 ABCC3 KCNAB2 LTA4H SERINC5 DUSP10 PLA2G7 SORCS2 ACSL1 PLXNC1 TPRG1 DDX60L IFNGR2 SNTB1 CD83 DNAAF9 DENND2B PFKP FNDC3B CSGALNACT2 IGF1R GAS2L3 ITGAL FPR3 CDK14 CD9 TGFBR1 SLC22A15 RAPGEF1 MAN1A1 ABCC5 FAM107B NLK KLF6 LSP1 LTBP2 IGF2R GPNMB DOP1B HPCAL1 GNA13 TNFRSF14 ZNF618 PDGFA LIPA SUSD1 GAS7 MACROH2A1 ASAP1 DPEP2 NCEH1 IQGAP2 PDE4B PCLO ADCY3 SPIRE1

Column: 41593_2024_1600_MOESM4_ESM.xlsx-original_lists-Olah2020; 41593_2024_1600_MOESM4_ESM.xlsx-overlap_human-Olah
Genes (439): TNFSF12 LSM7 AIDA DAD1 ARPC4 ANXA5 RPS19 NOP53 TBCA AKR1B1 RANBP1 TMEM176B EIF3E NDUFB7 CACYBP CHCHD10 TYROBP RPL36 HCST BRK1 LSM2 LAMTOR2 RPL8 BANF1 ATP5MC2 SELENOM SOD1 ATP5PO NUTF2 TOMM22 ATP5MJ RPL7 RAC2 EIF3H LY96 NDUFA11 UQCRB RPS21 ATOX1 SRM BLOC1S1 ST13 CD37 ARLN LAP3 CAB39 PDCD6 POLR2J CRELD2 TPT1 CD99 NEDD8 UQCRQ NDUFA8 RPL21 LSP1 HLA-DQB2 CXCL16 HSPA8 RPLP1 HSPA5 ABI3 NDUFS5 COX4I1 RPL30 HMOX1 RPS16 FCGR3A NDUFC1 SEC61G RPS10 RABAC1 MPC2 COX7C NAA38 TREM2 ATP5MC1 ELOB CYTL1 ENO1 TSTD1 TUBA1A PDIA4 COX7A2 NDUFS6 NPM1 DCTPP1 EBI3 PIN4 SH3BGRL3 RPL37 SNRPD2 NINJ1 RPL11 ZNHIT1 TMEM230 ATP5MC3 LSM4 UQCRH NDUFS7 PCBD1 SERF2 RPL24 EIF4EBP1 BLVRB ATP5F1E COX8A LGALS1 RPS15A RPL19 RPL35A CHCHD2 FAU SNRPF APRT EEF1D MRPL51 RWDD1 COPS9 COPRS RPL17 CYCS RPSA RPL14 RPL37A TMEM176A GMFG HIGD2A CALM3 RPL26 NUPR1 MYL6 VAMP8 RPL38 C1orf162 NDUFB3 ARHGDIB SMDT1 PKM CTSZ RPS3A NDUFA1 TWF2 NDUFB4 RAB20 NDUFA3 PSME1 COMMD6 PFDN5 OST4 SMCO4 FTL CCNI LSM3 DUSP23 UBA52 RPS29 MYL12A NHP2 ACTG1 RPL18 NACA POLE4 IFI30 COX6C RPS17 MRPL52 TXNL4A CAPG BTF3 RPS14 RPS27 RPL35 ALDOA ZCRB1 COMT RPL4 RAB32 CSTB SNX3 SLC25A6 BIN1 CD63 COXFA4 RPL36AL NDUFB11 MRPL23 SF3B5 RPS11 GPX4 DNPH1 RPS7 CARD16 TRAPPC2L RPS23 RNASEK SH3BGRL MRPL34 UBL5 TMSB4X SKP1 YBX1 TIPE2 S100A9 S100A11 RPL3 CLEC2B ANAPC16 RPL34 EMP3 TMSB10 ISCU NUDT14 MYDGF NDUFS8 TMEM219 KRTCAP2 UQCR11 NPC2 GNG5 TRAPPC1 USF2 RPL13A PFN1 A1BG SPCS1 HNRNPA1 NDUFB8 PHPT1 RPL23A BRI3 CLIC1 WDR83OS NDUFB2 PARK7 NDUFB1 MIF SSR4 ATP5PD RPL9 CD9 TAX1BP3 ATP5ME DMAC1 PET100 UFC1 ARL2 GPSM3 CRTAP TPI1 PRELID1 FCGR2B NENF MICOS13 NDUFA13 NDUFB10 FTH1 ITGB2 GADD45GIP1 CCDC124 DNAJA1 LAMTOR1 ROMO1 PYURF TBCB CDK2AP2 YIF1A RPS8 MS4A4A RPL15 RPS15 C1QA EIF3K RPL28 HSBP1 RPS6 GAPDH PSMB8 NME2 SNRPC TOMM7 S100A13 EIF1 MT1X GYPC RACK1 CFL1 PSMD8 EEF1B2 MANF PYCARD MRPL41 RNASE1 RPS12 RPL41 RBX1 GRINA TMEM147 HLA-DQA2 TSPO AP2S1 MDH2 RPL29 ATP5MK ECHS1 FCER1G RPL13 IFITM2 SERPINA1 BCL2A1 PPA1 RPL31 TIFA RPS27L GSTM3 UQCR10 RPS13 EEF2 CSTA RPL39 NBDY GTF3A ATP6V0E1 ATP6V1F AIF1 RPS28 NME1 MSRB2 PRDX5 POLR2L RHOA RPL27 MRPL18 RPL32 SDF2L1 RPL22 RPLP0 EEF1A1 RPS3 RPS9 RPS25 NUDC NUP214 TRMT112 CTSS RBIS JPT1 TMEM160 BBLN FIS1 C19orf53 CISD3 GTF2H5 RPS27A ACTB RPS4X RPL5 NDUFAF8 RPL27A RPS24 PSMA7 PLTP NDUFAF2 ATP5PF S100A6 APOC1 C1QB SUMO2 HINT1 PSMB3 HAMP GCA RPS20 COX6A1 COTL1 ATP5MG DBI MICOS10 RPL10 DYNLL1 RAB5A OAZ1 CFD ANAPC11 TALDO1 COX17 TMEM256 RPL23 SLIRP TMIGD3 PADI2 PHB1 RPS5 RPS4Y1 FKBP4 FKBP1A MRPS34 COX6B1 PRDX1 YBX3 PSME2 RPL12 FXYD5 EIF3L RPLP2 RPS18 APOC2 GPNMB LDHA TMEM14C MYL12B FKBP2 LDHB ALKBH7 RPL6 TMEM258 ATP5MF RPL7A MTLN TMA7 RPS2 RPS26 SUMO3 ATP5F1D RPL18A COX7B COX5B RPL10A CALHM6 EIF3F TXN SLC25A5 IFI27L2 GLRX SRP14 RPL36A EIF5A GSTP1 MRPL12

Column: 41593_2024_1600_MOESM4_ESM.xlsx-overlap_human-all
Genes (1002): SELENOM LRRC39 RGS1 HBD PTMS PPM1L DENND2B CYTH3 ARLN GLDN MT1X RPS2 DAD1 TALDO1 SPIRE1 SLC31A2 RASGRP3 PHACTR1 IGF2R RAB32 PDE4DIP SASH1 RPS25 RPL24 RPS7 PPM1H SNX24 C3AR1 GNAS TEX2 PARK7 CHI3L1 SOAT1 GALNT1 OAZ1 IL1RN MPC2 PDCD5 LY96 NDUFB1 CCL3L3 PPIF HLA-DMA BTG1 ATP5MK TPI1 MSR1 KRTCAP2 CMYA5 ABCA1 ITGB2 ITSN1 IPCEF1 NPC2 CPM MFSD12 RPL27 RPL36 COMT TXNDC17 ATP5MF RASA3 PEBP1 PFKP TYMP CHCHD10 CYP27A1 SDCBP RPL9 TNFAIP2 SMDT1 SMCO4 TMEM230 RPL15 PSMB3 PRR5L PPP1R14B CD74 PCLO GPR137B CMTM3 RABAC1 NACA BLOC1S1 ALAS1 LAGE3 CYTL1 BCL2A1 PLXND1 TMSB4X IFNGR2 SCPEP1 CSTB PLXDC2 CSTA MRPL52 DMAC1 GMFG HSPA8 CTSH RWDD1 GLRX UBASH3B LYSET GK NCK2 CEBPD RPL10 PSMB8 VEGFB TNS1 NCF2 ATP6AP1 RPS5 ATG16L2 RPS27L PLAUR POU2F2 TRHDE PPFIBP2 EEF1D RPL39 PYURF STARD13 COX4I1 RAPGEF2 KIFC3 CHI3L2 ARHGAP18 ZNF385D MDH2 FCGR3A RPL36AL PET100 APOC1 CDKN1A KCNE1 C19orf53 SERPINE1 PTPRG RTN4 SIGLEC1 STK10 CCDC88A ARPC4 GSAP GSTO1 ATP5PD GABARAPL1 NUTF2 CD151 CLTA HCST ADAMTS17 MS4A7 ATP5F1D IFITM2 SLC37A2 LSP1 SRI HLA-DRB5 LGALS1 BLOC1S2 PDXK TREM2 CCDC124 GAPDH SQSTM1 EIF4EBP1 RPS6 SNRPG CD14 IL1A SLC38A6 SOD2 FAM20C CDK14 RAB13 LSM2 CD68 COPRS RRAGD SLC25A6 NHSL1 PEPD RAB42 TIMP2 MAP4K3 RPL7A SAT1 NAMPT MCRIP2 EIF3F MYO9B AIDA PLIN2 CD44 RASSF3 SLC25A3 NINJ1 MANF EIF3K MCL1 NENF FNDC3B TTYH3 A1BG SLIRP MT2A ATF5 WARS1 GUCY1A1 ACOT11 CTSL LITAF LILRA4 EIF1 TPT1 MYO1D LILRA2 ZNF618 LRRK1 DUSP23 RPL38 NFKB1 RPL6 GSTP1 TOMM22 UGCG NLK GSTM3 MINK1 GPR84 RNF130 RPS26 CFL1 TREML1 IQGAP1 DAPK1 TUBA1A DOP1B SUMO3 EEF1B2 HLA-DQA2 CD36 COX17 MICOS10 ANXA5 SAMD4A IFITM3 RPS29 TMEM176A PRDX5 EGR1 RPL13 TOR3A RPSA SERF2 PTK2B CHIT1 POLR2L RPL11 LAMTOR2 NDUFS5 YBX3 TRAPPC2L ANAPC16 ARHGDIA SLC25A5 AP2S1 TXN GADD45B RPS11 ANKH RELB FAM135B ATP6V0E1 SORCS2 SLC18B1 SERPINA1 UQCRQ TAX1BP3 BANF1 TXNRD1 WDR83OS RPL18A UBA52 BCL6 SLC43A3 MFSD1 VIM RPL34 TMEM147 CLEC5A RPL22 NUDT14 ATP5MC2 RPL37A SRGN HLA-C MYL6 DNASE2 NDUFB11 SCIN CRTAP HIVEP1 TGFBR1 HMOX1 CCL3 LONRF3 VAMP8 DYNLL1 IL4I1 ID2 RPS3A RACK1 DCTPP1 NSA2 ARL2 CCNI HLA-DRA HSP90AA1 ACTN1 KCNJ2 RNASEK NFKBIA B2M RPL26 APOC2 HLA-DMB GAS2L3 NAGK GAS7 TSTD1 TRIM14 UBE2J1 GNG5 RBX1 NDUFB2 IFNLR1 SPATS2L WIPF3 S100A1 TFRC ZYX EMP3 ACTB MBP TNFSF15 FCGR2B RPL19 KLHL6 ECHS1 CD84 CLIC1 PRDX1 UQCRB LDHA MCTP1 FMN1 LMO2 PRXL2C TIFA BRI3 ASAH1 SLC15A3 PAG1 RPL27A CD9 ISG15 BASP1 CSGALNACT2 SLC16A10 PADI2 HLA-DRB1 RPS23 NDUFS8 TNFSF12 PPIA HIF1A UAP1L1 JUN PDE7B RNF13 HAMP FABP5 RAMP1 NDUFC1 PDIA4 RAPGEF1 GNA12 POMP GTF2H5 MICOS13 KLF6 DBI MAFB CITED4 TMEM51 MICAL1 CXCL10 ADGRD1 HBEGF RASGEF1B CD69 COX5A EVI2B TRMT112 HINT1 MTHFD2 MRPL12 ASTN2 ADARB1 NEDD9 RPS15 HLA-B IER5L BLVRB RPS10 ALKBH7 CAPG OST4 RPL10A MGAT1 TIMP1 GPD2 LGMN LIPG TNFAIP3 HLA-DPA1 MSRB2 SLC2A9 KCNMA1 PSMA7 FOS SNX3 JUNB SH3PXD2A NME2 RPL41 MRPL51 TSPO TGFBI IFI44L RHOC S100A4 RPL3 BBLN SNTB1 PLEKHF2 TLR2 SLC11A1 MPP1 LIMS1 HSPB1 HDAC9 CXCR4 PLAU C1QA TMEM117 RPS18 CCL4 NEK6 CD37 CCRL2 SEC61G ACER3 CCL4L2 FMNL2 CALM3 HLA-DPB1 NAA38 PPT1 RPS27 RPS19 CTSD NAB2 DDX21 HSPA5 SRP14 NDUFA11 COX6A1 RAN MS4A6A CD63 ST18 DPEP2 RAB7B CYTH1 RPS28 VAT1 TNFRSF14 YIF1A G0S2 CD48 SEC61B HS3ST2 PPDPF SEC11A PLAAT3 RPLP2 EIF3L USF2 FOSB MYDGF UQCR10 TNFSF13B ATP5PO CCL3L1 HIGD2A UQCR11 PLTP CYSTM1 NAP1L1 CD53 NHP2 SUSD1 PCBD1 CEBPA EEF1A1 COTL1 GLA C1orf162 GCH1 CADM1 RPS9 SYT17 LIPA CCL8 ADK ANXA2 ADCY3 RNF144B RPL30 COX6C GPX1 TPRG1 ZFP36 TWSG1 HLA-A S100A8 ATP5MG COLEC12 TRAPPC1 PDGFA LPL MS4A4A CLIP4 SGPP1 LGALS9 HSBP1 AP2A2 PDPN LAMTOR1 DYNLT1 PRKCE RPL35A NDUFB4 ARPC5 CACNA1A YBX1 PSME1 GTF3A NOP10 CH25H NEDD8 NDUFAF8 MAMLD1 RENBP AXL ST13 NDUFA1 FCER1G ATP5MJ RGCC CD58 ARHGDIB ATP6AP2 S100A11 COXFA4 NUPR1 KLHDC8B COX5B RBM3 PYCARD CYCS PDE8A APOE NFKB2 ANAPC11 CAB39 IFI27 PLPP1 NEU1 SOD1 CD59 ABCC5 NOP53 RPL35 GPX4 FAM50A JPT1 SMS HSPE1 SNRPF FLT1 PHPT1 TOM1 HNRNPA1 FABP3 RPS13 CYP19A1 ATP5MC3 CTSC EDN1 IFI6 HEXB AIF1 EEF2 CCL2 PPP1R15A NRP2 NDUFA13 PPA1 FTH1 HSP90AB1 MRPL18 SPATA7 ATG7 SNRPD2 GUK1 ARHGAP10 TYROBP TMSB10 EIF5A FNIP2 AMDHD2 SLC22A15 ATP6V1F CDK2AP2 IQGAP2 MTLN RPL23 DOCK1 SF3B5 ACTG1 MRPS34 SH3BP5 FCHO2 CTSZ MPDZ SNCA LGALS3 CD180 NME1 FTL CHCHD2 RAB5A ACSL1 RHOBTB2 PIN4 RPL23A SRM MGLL TUBA1B RPL5 CARD16 COMMD6 MTHFS RHOA DTNA EIF3H PTPN2 PRELID1 FCGR1A PRDX6 CCDC88C MRPL41 TMIGD3 RPL7 DDX60L SLC7A5 MACROH2A1 RPL18 GCA HLA-DQB2 MYO10 ATP1B3 ERGIC1 RPL14 RPLP1 GSDME ATP5ME FRMD4B NCEH1 RPL29 HLA-DQA1 SLC44A2 HPSE LSM7 STX4 GADD45G TXNL4A S100A9 SGK1 DDIT3 ENO1 TMEM160 CACYBP ABCC3 RPS4Y1 RPL31 NDUFB3 EIF4A1 RPL13A DPYD FUOM COXFA4L3 FGR SLC47A1 CHSY3 VPS8 UFC1 MGST3 MORC1 FARP1 ELL2 GNA13 RPS21 C1QB ANK2 BID MRPL34 PGBD5 ATOX1 FIS1 IER2 SDCCAG8 RHOQ EBI3 CD81 SH3BGRL CDCP1 ABRACL FXYD5 DSCAM PECAM1 NUDC PLA2G7 RAP2B FGD6 RPS17 SPP1 RTTN PTCRA SUMO2 BCAT1 NDUFB7 EIF3E SSR4 PPARG RPL21 CGNL1 POLR2J IL1B TMEM14C RPL32 SOCS6 ALOX15B UQCRH VMP1 BIN1 DGKH PKM ZFP36L1 SPCS1 GPNMB PDE3B TMEM258 ISCU CABIN1 AKIRIN2 GCLC TIGD4 PSMD8 UCP2 XYLT1 PFDN5 TMEM144 RPS12 NPM1 CXCL8 TMEM256 CALM1 RAB20 SERINC5 RANBP1 GGA1 TMEM219 LAMTOR5 BICD1 COX6B1 CRELD2 DGKI ALCAM PLEKHO2 COX7C ASAP1 FAM20A FERMT3 RPL12 RPS24 DNPH1 UBL5 GADD45GIP1 LDHB SDF2L1 KCNJ5 IGF1R RPS4X NIBAN1 ZNHIT1 HPCAL1 DMXL2 RGS16 DUSP10 MTHFR S100A13 PFN1 HSPD1 ATP5MC1 AKR1B1 MYL12B SLC1A3 OLR1 RPL22L1 MFHAS1 ATP5F1E EYA2 RBIS TOMM7 MZT2B SERBP1 S100A6 PLEK IFI27L2 PSME2 GALM PLXNC1 CLEC2B ATP5PF C1orf54 CD163 RPL17 IFI30 FCGBP RPS20 GRAMD4 P2RY8 RBM47 MT-ND4 UNC13B CXCL16 ZNF804A NDUFB8 CERT1 ADAM17 MYL12A SMAD3 RPS8 GPSM3 DHRS9 CD83 NDUFA8 GAS6 SLAMF7 TMEM176B FAM107B DNAJA1 LSM4 RPS15A FPR3 COX7B CALHM6 FKBP2 MTSS1 HLA-DQB1 BRK1 FGGY DIP2C BTF3 DNAAF9 ICAM1 ABI3 MRPL23 CFD RHEB PDCD6 TIPE2 CTSB SKP1 NDUFAF2 RPS27A GRN EPHB1 RPS3 MAN1A1 ARID5B BNC2 MYO5A RPL8 SLC25A24 ITGAL HVCN1 HERPUD1 SIRPA TPCN1 EEPD1 COX8A RAC2 ZNF438 TBC1D2 ZNF331 RPL28 FKBP1A CTSS LILRB4 MELTF DUSP1 ITGAX LTBP2 LAP3 NOTCH2 TBCA NDUFS6 ACAA2 EMILIN2 TMEM154 DENND4C NDUFB10 APRT ZCRB1 NUP214 AP1S2 FAU ARHGEF10L GYPC TWF2 NBDY FKBP4 SNRPC RPL4 BCL2 LSM3 RPL37 GALNTL6 DHRS7 LTA4H CISD3 HM13 SH3BGRL3 KLF2 SMIM29 NPL PTPN6 NR3C1 ATP6V1B2 JUND NDUFA3 ELOC KCNAB2 TGIF1 COPS9 RNASE1 ELOB PDE4B GRINA HSD17B14 CPNE8 RPLP0 MYO1E POLE4 TMEM52B PTPRM COX7A2 TMA7 RPS16 MX2 MIF TANC2 ROMO1 PHB1 ALDOA MITF CD99 RPS14 NDUFS7 RPL36A PTGER4 TBCB SHTN1 PHYH
